Paper: PMC8977296
Source: Rummagene, which extracts columns of genes from supplementary tables. Genes are given as human symbols even where the study used another organism, and not in the table's order.

Column: ECAM2022-2443615.nxml--Gene
Caption: the MalaCards database (https://www.malacards.org/) [18], so they were identified as key targets (Figure 3, **Table 2**)  The information of the core targetsIL-6AKT1CXCL12MAPK3CXCR4PIK3CATNFAGTMMP9IL1BALBPPBPPF4BDNFNOS3TLR4AGTR1CREB1F2CASP3APOBSIRT1APOEVWFAVP
Genes (25): BDNF CXCR4 TLR4 ALB AGTR1 F2 NOS3 VWF CASP3 CREB1 IL6 PF4 SIRT1 AVP PIK3CA TNF AKT1 IL1B MMP9 AGT CXCL12 PPBP APOE MAPK3 APOB
